Paper: PMC7380132
Source: Rummagene, which extracts columns of genes from supplementary tables. Genes are given as human symbols even where the study used another organism, and not in the table's order.

Column: Table_1.XLS-Table_S2-15_genes_NanoString
Caption: tumor samples with annotated presumed sites of tumor origin and sites of sample collection (**Supplementary Table S1**)  Click here for additional data file
Genes (15): SPARC, COL5A2, ADAM12, VCAN, INHBA, LUM, DCN, COL5A1, FAP, POSTN, FBN1, THBS2, FN1, COL11A1, LOX

Column: Table_1.XLS-Table_S2-100_genes_Verhaak
Caption: tumor samples with annotated presumed sites of tumor origin and sites of sample collection (**Supplementary Table S1**)  Click here for additional data file
Genes (98): SERPINE1, NID2, MMP2, ECM1, SNAI2, COL5A2, COL10A1, TMEM158, GREM1, BGN, COL1A2, AEBP1, COPZ2, PITX2, MFAP5, COL6A3, COL3A1, F13A1, COL11A1, TGFBI, SCG2, PTGIS, PDLIM3, COL1A1, HEPH, SERPINF1, GPNMB, NT5E, ACTA2, GLT8D2, SPARC, ECM2, LAMB1, LRRC15, TNFAIP6, COLEC12, MMP11, DPT, TAGLN, NNMT, CCL11, MOXD1, ASPN, SRPX, TWIST1, COL6A2, CTSK, LOX, PCOLCE, ADAMTS12, ACTG2, ITGBL1, C1QTNF3, SFRP4, COL5A1, FN1, CALB2, SULF1, THBS2, INHBA, DCN, PDPN, ALDH1A3, GRP, PLPPR4, VCAN, FAP, CXCL12, EDIL3, MMP13, PRRX1, FGF7, LUM, ADRA2A, TDO2, SEMA3D, OMD, PLAU, VCAM1, OLFML2B, CILP, ADAM12, CXCL14, RAB31, TIMP3, THBS1, NUAK1, COL16A1, CDH11, POSTN, FMO1, COL8A1, FABP4, CRISPLD2, COMP, IL7R, EPYC, FBN1
